Source: Rummagene, which extracts columns of genes from supplementary tables. Genes are given as human symbols even where the study used another organism, and not in the table's order.

Genes (1383): ABCA5, ABCB9, ABCC4, ABCF2, ABHD14B, ABHD17C, ACAT2, ACBD4, ACO2, ACSF2, ACSS1, ACTA2, ACTR10, ACTR1A, ACYP2, ADAM28, ADD1, ADK, ADRM1, AEBP2, AFDN, AFMID, AGA, AGPAT2, AGPS, AHDC1, AHI1, AIG1, AKAP9, AKR1B1, ALDH16A1, ALDH1L1, ALDH1L2, ALDH3A2, ALDH9A1, ALG13, ALG2, ALG5, AMER1, AMPD1, ANAPC10, ANAPC4, ANGEL2, ANKEF1, ANKRD16, ANKRD36B, ANKRD42, ANKRD6, ANO9, ANXA11, ANXA2, ANXA7, AP3M1, AP3S1, AP5M1, APC, API5, APIP, APOBEC3B, APOBEC3C, APOBEC3F, APOBEC3G, APOL1, APOL3, APOO, AQP3, ARF1, ARF4, ARFIP2, ARG2, ARHGAP17, ARHGAP6, ARHGEF25, ARHGEF37, ARID5A, ARID5B, ARIH1, ARL1, ARL16, ARL5B, ARMCX3, ARMCX6, ARSA, ARSK, ASB8, ASL, ASPSCR1, ATAD3C, ATF3, ATF4, ATF5, ATG7, ATP1B1, ATP1B3, ATP5F1A, ATP5MC3, ATP5PF, ATP6V0B, ATP6V1G1, ATRAID, ATXN1, ATXN10, AUP1, AVEN, AVPI1, BACH1, BAG1, BAIAP3, BAP1, BBX, BCAS4, BCCIP, BCKDK, BCL2, BEX2, BIK, BIRC3, BLNK, BLVRA, BLVRB, BMP6, BMPR1A, BMS1, BNIP1, BNIP3, BORA, BORCS6, BRCA2, BRD9, BRWD1, BST2, BTF3, BTF3L4, BUD23, C11orf24, C14orf119, C15orf40, C16orf54, C18orf21, C19orf12, C1GALT1C1, C1RL, C1orf122, C5orf22, CA1, CABLES1, CALHM2, CALM2, CALR, CALU, CAMLG, CAPN1, CAPRIN1, CARD19, CARMIL2, CASC3, CASP6, CBX7, CCDC117, CCDC12, CCDC120, CCDC167, CCDC186, CCDC191, CCDC25, CCDC28A, CCDC57, CCDC71, CCDC86, CCDC9, CCDC90B, CCNI2, CCNQ, CCR10, CCS, CCT7, CCT8, CD19, CD27, CD38, CD40, CD47, CD79A, CD79B, CD81, CDC123, CDK2AP2, CDK4, CDKN1A, CDKN1B, CDKN1C, CDV3, CEBPG, CECR2, CENPM, CEP128, CES4A, CETN3, CFAP20, CFAP53, CFAP97, CFL2, CFLAR, CGGBP1, CH25H, CHCHD2, CHID1, CHLSN, CHMP2A, CHST12, CIAO3, CIAPIN1, CIB2, CILK1, CIRSR, CISD1, CISH, CITED2, CKS2, CLGN, CLK3, CLNS1A, CLPP, CLTCL1, CMAS, CMBL, CMTR2, CNBP, CNOT11, CNOT9, COA4, COASY, COBLL1, COG3, COG7, COIL, COLGALT2, COMMD1, COPE, COPRS, COPS7A, COPZ1, COQ10A, COQ5, COQ9, COX18, CPNE5, CRB3, CREB3, CREB3L2, CREG1, CRELD2, CRYBG3, CRYL1, CSGALNACT2, CSK, CSNK1A1, CSTF2, CTDP1, CTHRC1, CTSA, CTSB, CTSH, CTSW, CTU2, CWC27, CXXC5, CYB5D2, CYB5R1, CYSLTR1, CYSTM1, DAAM1, DAD1, DALRD3, DAPK1, DARS1, DBNDD1, DCP1A, DCTN2, DDIT3, DDO, DDOST, DDX1, DDX10, DDX19B, DDX20, DENND10, DERL3, DFFB, DHX9, DMAP1, DMTF1, DNAH12, DNAJB11, DNAJB12, DNAJB5, DNAJB9, DNAJC15, DNAJC16, DNAJC3, DNAJC30, DNAJC7, DNAL1, DNASE2, DNMT1, DNPEP, DNPH1, DOK1, DOK4, DPH1, DPH2, DPM2, DPM3, DPP7, DRAM1, DRAM2, DRC8, DSTN, DTNBP1, DUSP11, DUSP19, DUSP5, DYNC1LI2, DYNC2I2, DYNC2LI1, DYNLRB1, E2F5, EAF2, EAPP, EBAG9, ECHS1, ECI1, ECI2, ECSIT, EDEM2, EDF1, EEF1A1, EFHC1, EHMT1, EI24, EIF1, EIF1AX, EIF2D, EIF2S1, EIF2S2, EIF3D, EIF3F, EIF3G, EIF3I, EIF3M, EIF4E2, EIF5AL1, ELAC1, ELK3, ELOA, ELP5, EMC10, EML2, ENDOV, ENO1, ENO2, ENOSF1, ENOX2, EP400, EPB41L4B, EPC2, EPS15, EPS8L2, ERCC1, ERCC4, ERCC5, ERGIC1, ERGIC3, ERLEC1, ERMP1, ERN1, ERO1A, ERP29, ERP44, ESR2, ESYT1, ETFDH, ETHE1, ETV7, EXOC6B, EXOSC1, EXOSC7, EXOSC9, EYA2, FAIM, FAM114A1, FAM117A, FAM162A, FAM171A1, FAM177A1, FAM219B, FAM3A, FAS, FASTK, FBP1, FBXO5, FBXO6, FBXW5, FBXW7, FCF1, FCHO2, FCRLA, FCSK, FEN1, FGFR1OP2, FHIP2A, FICD, FKBP11, FKBP2, FKBP3, FNBP1, FNDC3A, FNDC3B, FOS, FOXJ2, FOXK2, FRS2, FUBP1, FUOM, FXN, FXYD5, G6PC3, GABARAPL2, GALK1, GALK2, GART, GBE1, GBP4, GEN1, GGH, GGPS1, GLDC, GLRX5, GLT8D1, GMPPA, GMPPB, GNAS, GNG4, GNG7, GNPTG, GOLGA3, GOLGA4, GOLGB1, GORASP2, GOT1, GPATCH4, GPN2, GPR107, GPR108, GPR146, GPR157, GPR183, GRAMD1C, GRAMD4, GREB1, GSE1, GSTM4, GSTP1, GSTT1, GTF2A2, GTF2B, GTF2E1, GTF2E2, GTF2IRD2B, GTF3C6, GTPBP1, GUSB, H1-10, H1-3, H2AC18, H2AC19, H2AC6, H2AZ1, H2BC15, H2BC18, H4C11, HABP4, HAPSTR1, HARS1, HAUS4, HAX1, HBS1L, HDAC3, HDLBP, HECTD1, HECTD4, HERC6, HERPUD1, HESX1, HIBCH, HID1, HLA-C, HM13, HMBOX1, HMCES, HNRNPA1, HNRNPA1L3, HNRNPLL, HOOK2, HPCAL1, HROB, HSD17B10, HSH2D, HSP90B1, HSPA13, HSPA5, HSPB1, HSPB8, HSPBP1, HSPH1, HTRA2, ICAM2, ICAM3, IDE, IDUA, IFI35, IFI6, IFIH1, IFRD2, IFT20, IFT27, IFT52, IFT80, IGF1, IGLL5, IGSF8, IL15, IL17D, ILF2, ILRUN, IMP4, IMPDH2, INSR, INTS11, IQGAP2, IRF3, ISCA2, ISCU, ISG20, ISL2, ISOC2, ITFG1, ITGAE, ITM2C, JCHAIN, JKAMP, JMY, JSRP1, JUN, KANK1, KBTBD7, KCNA3, KDELR1, KDELR2, KDELR3, KDM8, KEAP1, KGD4, KIFAP3, KLC1, KLF6, KLHDC2, KLHL22, KNSTRN, KRABD4, KRCC1, KRT10, KYAT1, L3MBTL3, LACTB2, LAMC1, LAMTOR2, LAP3, LARP1B, LAS1L, LAX1, LCORL, LDLR, LETM1, LGMN, LIN37, LMAN1, LMAN2, LMO4, LOXL4, LRP10, LRPAP1, LRRC14, LRRK1, LRWD1, LSG1, LSM10, LSM5, LSR, LY96, LYRM7, LZTR1, MACROD1, MAD2L2, MAGEB17, MAGEF1, MAGEH1, MAGT1, MAJIN, MAL, MAN1A2, MANEA, MANF, MAP2K7, MAP4K5, MAP7, MARCHF5, MARCKS, MBD4, MBTPS1, MCEE, MCRIP2, MCRS1, MDK, MEA1, MECR, MED11, MED23, MED25, MED8, MEF2C, MEF2D, MEI1, MERTK, METTL18, METTL2B, MFSD12, MGLL, MGST3, MIEN1, MIGA1, MITD1, MLLT3, MLXIP, MMADHC, MMP24OS, MMS22L, MOCS2, MOSPD1, MPC2, MPG, MPHOSPH8, MPV17L2, MRPL12, MRPL14, MRPL15, MRPL18, MRPL19, MRPL22, MRPL24, MRPL3, MRPL32, MRPL37, MRPL39, MRPL43, MRPL44, MRPL48, MRPL49, MRPL50, MRPL54, MRPS14, MRPS15, MRPS18A, MRPS2, MRPS25, MRPS31, MRPS33, MRPS7, MRPS9, MSH6, MT-CYB, MTCL2, MTIF2, MTIF3, MTOR, MTUS1, MVP, MYBBP1A, MYCBP, MYDGF, MYL2, MYL6B, MYO5A, MYO9A, MZB1, N4BP1, N4BP2L1, NAA10, NAA35, NAA80, NAAA, NAGK, NAGLU, NANS, NAPB, NAXE, NBPF10, NCLN, NDFIP1, NDFIP2, NDUFA8, NDUFAB1, NDUFAF1, NDUFAF3, NDUFAF6, NDUFAF7, NDUFB11, NDUFB5, NDUFS3, NDUFS6, NDUFS7, NDUFS8, NDUFV1, NEK2, NFATC3, NFE2L1, NFKBIA, NFKBIE, NHLRC3, NIPAL3, NIT1, NIT2, NME3, NME4, NME6, NME7, NOB1, NOL7, NOP56, NOP58, NOPCHAP1, NPC2, NPRL2, NR1H2, NR2C2AP, NRN1, NSD1, NSFL1C, NSRP1, NSUN5, NT5DC3, NUB1, NUCB2, NUDC, NUDCD1, NUDCD2, NUDT2, NUDT22, NUDT5, NUDT9, NUGGC, NUP155, OAF, OAS3, ODF2L, ODR4, ORC4, ORMDL3, OSBP, OSBPL2, OSBPL3, OSR2, OSTC, OTUB1, OTUD1, OXA1L, P2RX5, P3H3, P4HA2, PAFAH1B2, PAFAH1B3, PAGR1, PAPOLA, PAQR7, PARD6A, PARK7, PARP1, PAWR, PBRM1, PCBD1, PCCB, PCGF5, PCMTD1, PCNA, PCYOX1, PDCL3, PDE4DIP, PDE6B, PDE6D, PDGFD, PDHA1, PDHB, PDIA4, PDIA6, PDLIM1, PDRG1, PEBP1, PELI1, PEMT, PEPD, PERP, PEX11B, PGAM1, PGAP2, PGK1, PGS1, PHGDH, PHKA2, PHYH, PIAS3, PIAS4, PIEZO1, PIGF, PIGH, PIGK, PIGM, PIGT, PIGU, PIH1D1, PIM2, PITPNA, PKHD1L1, PKIG, PLA2G2D, PLAAT3, PLAAT4, PLAGL2, PLCG2, PLEKHF1, PLEKHJ1, PLGRKT, PLOD3, PLP2, PLPP1, PLPP5, PMVK, PNKP, PNOC, PNPLA4, POLD3, POLR2F, POLR3C, POLR3H, POMP, POP7, POU2AF1, POU6F2, PPARA, PPCS, PPFIBP2, PPIB, PPIF, PPIL3, PPOX, PPP1CA, PPP1R2B, PPP1R3F, PPP5C, PPP6C, PPTC7, PQBP1, PRDX1, PRDX2, PRDX3, PRDX4, PRDX5, PRELID3B, PRKAG1, PRMT1, PRMT2IP, PRPS2, PRRC1, PRSS16, PRTFDC1, PRUNE1, PRXL2A, PSAT1, PSEN1, PSEN2, PSMA3, PSMB1, PSMB2, PSMB4, PSMB5, PSMB6, PSMC1, PSMC3, PSMD10, PSMD11, PSMD13, PSMD3, PSMD4, PSMD8, PSME3IP1, PSMG1, PSMG2, PTGR3, PTPN2, PTPN3, PTPRA, PUS7L, PXK, PYCR1, QTRT1, R3HCC1, RAB11A, RAB18, RAB1A, RAB29, RAB30, RAB33B, RAB34, RAB40B, RAB9A, RABAC1, RABIF, RACK1, RAD21, RAD50, RAD9A, RALY, RAN, RANGAP1, RAP1GDS1, RAPGEF3, RASGRP3, RASSF7, RBM10, RBM12, RBM22, RBM28, RBM4B, RBM8A, RBMX2, RCE1, RCN3, RECK, RECQL4, REEP5, RELB, REPIN1, REPS2, RER1, RFC1, RGPD2, RGS3, RHBDD1, RHEB, RHEBL1, RHNO1, RHOH, RHOT2, RIC1, RIC8A, RLN1, RMDN3, RMND1, RNASEH2C, RNF113A, RNF115, RNF123, RNF14, RNF185, RNF19A, RNF216, RNF7, ROCK2, RPL10, RPL14, RPL26L1, RPL3, RPL39L, RPL4, RPL5, RPL6, RPL7, RPL7L1, RPL8, RPLP0, RPN1, RPN2, RPP38, RPS19BP1, RPS27L, RPS4X, RPS5, RPSA, RPUSD2, RRBP1, RRP36, RSL1D1, RSRC1, RSRC2, RSU1, RTKN, RTN3, RTRAF, RUBCN, RUNDC1, RUSF1, RYBP, S1PR2, SAP18, SAR1B, SASH3, SAT2, SAXO4, SAXO6, SAYSD1, SBDS, SCAI, SCAPER, SCCPDH, SCNN1B, SDAD1, SDC1, SDF2, SDF2L1, SDHB, SEC11C, SEC13, SEC14L2, SEC16A, SEC22A, SEC22C, SEC31A, SEC61B, SEC63, SECISBP2L, SEL1L, SEL1L3, SELENOH, SELENOK, SELENOM, SELENOS, SELENOT, SENP1, SENP2, SERGEF, SETD9, SF3B5, SF3B6, SFT2D1, SGCD, SGK3, SGTA, SGTB, SH3YL1, SHMT2, SIRT4, SIRT6, SIT1, SIVA1, SKAP1, SKIC8, SLAIN2, SLAMF7, SLC16A3, SLC1A4, SLC22A17, SLC22A5, SLC24A1, SLC25A23, SLC25A3, SLC25A36, SLC25A39, SLC25A4, SLC25A45, SLC25A46, SLC25A51, SLC26A11, SLC30A9, SLC35B1, SLC35B2, SLC35F2, SLC38A4, SLC38A5, SLC39A11, SLC3A2, SLC48A1, SLC50A1, SLC61A1, SLC6A9, SLC7A1, SLC7A11, SLC7A5, SLC9D1, SLU7, SMARCC2, SMCO4, SMIM20, SMIM29, SMIM7, SMIM8, SMPDL3B, SMYD2, SNAP23, SNRNP25, SNRPA, SNRPC, SNU13, SNW1, SNX17, SNX25, SNX30, SOCS1, SPAG4, SPAG6, SPAG7, SPCS1, SPCS2, SPCS3, SPG21, SPIN2B, SPINK2, SPINT2, SPPL3, SPRYD3, SPTSSA, SQSTM1, SRD5A3, SRGN, SRP72, SRPK1, SRPRA, SRPRB, SRSF9, SSBP1, SSNA1, SSR2, SSR3, SSR4, STAP1, STAP2, STIP1, STOML2, STX18, STXBP4, SUB1, SUCLG1, SUGT1, SUMO2, SUOX, SUPT6H, SUSD3, SVBP, SYCP3, SYNGR1, SYNGR2, SYT1, SYVN1, TAF8, TAPBPL, TARBP2, TARS1, TARS2, TASL, TATDN1, TBC1D20, TBC1D24, TBC1D9B, TBCC, TBL2, TBPL1, TCEAL3, TCEAL8, TCF12, TCF19, TCP1, TDP1, TEC, TENT5C, TES, TET1, TEX9, TFG, TGFB1, TGIF2, THAP4, THAP5, THNSL2, THOC7, TIAM2, TIFA, TIMMDC1, TKT, TMBIM6, TMCC2, TMCO1, TMED1, TMED10, TMED3, TMED9, TMEM107, TMEM109, TMEM115, TMEM134, TMEM147, TMEM156, TMEM160, TMEM167A, TMEM175, TMEM205, TMEM214, TMEM216, TMEM218, TMEM219, TMEM222, TMEM225B, TMEM243, TMEM258, TMEM263, TMEM268, TMEM37, TMEM39B, TMEM54, TMEM59, TMEM60, TMEM70, TMEM87A, TMT1A, TNFAIP3, TNFRSF13B, TNFRSF17, TNFRSF18, TNFRSF4, TNIP1, TNR, TNS3, TOE1, TOMM20, TOMM22, TOP2B, TOP6BL, TOR1A, TOR3A, TOX4, TP53I13, TP53INP1, TP63, TPCN2, TPGS2, TRAF2, TRAM1, TRAP1, TRAPPC6A, TRIB3, TRIM47, TRIM66, TRIP10, TRMO, TRPT1, TSC22D3, TSEN15, TSLIG3B, TSN, TSPAN3, TSPAN31, TSPAN33, TSR2, TTC1, TTC14, TTC3, TTLL7, TUBB2B, TUBB4B, TUBG1, TUBGCP6, TUT4, TXN, TXNDC5, TXNL1, TXNL4A, UBA1, UBA2, UBC, UBE2B, UBE2E3, UBE2G1, UBE2J1, UBE2J2, UBE2L6, UBL7, UBR4, UBR5, UBXN10, UBXN11, UBXN4, UCKL1, UFC1, UGGT2, UNC50, UQCC3, UQCRFS1, UQCRH, USE1, USO1, USP16, USP39, USP42, USP8, UTP14A, UTP6, VBP1, VDAC1, VDAC2, VIM, VIPAS39, VMA22, VPS26C, VRK2, VWC2, WARS1, WASHC3, WBP11, WDR13, WDR25, WDR53, WDR97, WHRN, WIPI1, WNT10A, WNT5B, XBP1, XKR6, XRCC4, YIF1A, YIPF2, YIPF3, YIPF5, YJU2, YWHAH, YWHAQ, ZBTB1, ZBTB38, ZC3H15, ZC3H6, ZDHHC12, ZDHHC21, ZDHHC4, ZFAND2B, ZFAND3, ZFAT, ZFR, ZFYVE21, ZMIZ2, ZNF233, ZNF275, ZNF286A, ZNF33A, ZNF345, ZNF41, ZNF470, ZNF487, ZNF493, ZNF500, ZNF519, ZNF532, ZNF627, ZNF644, ZNF682, ZNF70, ZNF747, ZNF765, ZNF770, ZNF821, ZNF827, ZNF83, ZNF839, ZNF880, ZP3, ZRANB3, ZSCAN25
Column: NIHMS1624031-supplement-1624031_Supp_Tab4.xlsx-Cluster_35_SS2-Plasma
Caption: SCN7A and glutamate receptor GRIA1 suggest alveolar fibroblasts are excitable cells with glutamatergic input (**Supplementary Table 4**)

Genes (270): AAK1, ABHD17A, ACAP1, AKNA, ANKRD12, APMAP, APOBEC3G, APOL3, ARAP2, ARHGAP15, ARHGAP45, ARHGEF1, ARL4C, BCL11B, BIN2, BTG1, BTN3A1, BTN3A2, BUB3, C12orf75, CALM1, CASP8, CCDC167, CCL4L2, CCL5, CCND3, CCSER2, CD2, CD247, CD27, CD3D, CD3E, CD3G, CD48, CD5, CD6, CD7, CD84, CD8A, CD8B, CD96, CD99, CDC25B, CDC42SE2, CDKN1B, CHST12, CLDND1, CLEC2B, CLEC2D, CMC1, CNN2, CNOT6L, CORO1A, CREM, CRTAM, CST7, CTSW, CXCR4, CXCR6, DENND2D, DNAJB1, DUSP2, EEF1A1, EEF1D, EMB, EML4, EOMES, ETS1, F2R, FCMR, FYN, GALM, GATA3, GBP5, GCC2, GGA1, GIMAP1, GIMAP2, GIMAP4, GIMAP6, GIMAP7, GPR171, GTF3A, GTF3C1, GUK1, GYPC, GZMA, GZMH, GZMK, GZMM, HCST, HERPUD2, HLA-A, HLA-B, HLA-C, HLA-E, HLA-F, ICAM3, IFITM1, IKZF3, IL10RA, IL16, IL18RAP, IL2RG, IL32, IL7R, IRF1, ISG20, ITM2A, JUNB, KLRB1, KLRD1, KLRG1, KMT2E, LAG3, LAT, LBH, LCK, LEPROTL1, LIMD2, LIME1, LY9, LYAR, MATK, MRPL10, MTFP1, MYBL1, MYLIP, NCR3, NIBAN1, NKG7, NOP53, NSG1, NSMCE3, OFD1, OPTN, P2RY8, PARP8, PAXX, PBXIP1, PDCD1, PDCD4, PIK3IP1, PIK3R1, PIP4K2A, PITPNC1, PLAAT4, PPP2R5C, PRDM1, PRF1, PRKCH, PSTPIP1, PTGER2, PTPN22, PTPN4, PTPRC, PTPRCAP, PVRIG, PYHIN1, RAB27A, RASAL3, RASGRP1, RBL2, RESF1, RGS14, RNF115, RNF125, RNF166, RNF19A, RORA, RPL10, RPL10A, RPL13, RPL13A, RPL14, RPL17, RPL19, RPL21, RPL23A, RPL27, RPL27A, RPL28, RPL3, RPL30, RPL31, RPL35, RPL35A, RPL36, RPL36A, RPL41, RPL5, RPL6, RPLP0, RPLP2, RPS10, RPS12, RPS14, RPS15A, RPS17, RPS18, RPS19, RPS2, RPS20, RPS21, RPS25, RPS26, RPS27, RPS27A, RPS28, RPS29, RPS3, RPS4Y1, RPS6, RPS7, RPSA, RPSA2, RUNX3, S1PR4, SAMD3, SARAF, SATB1, SEPTIN1, SEPTIN7, SH2D1A, SH2D2A, SHFL, SIGIRR, SIPA1, SIT1, SKAP1, SLA2, SLC38A1, SMCHD1, SNRPD2, SPOCK2, SRRT, SRSF8, SSR2, STAT4, STK17A, SUN2, SYNE1, SYNE2, SYTL2, SYTL3, TAGAP, TARP, TBC1D10C, TC2N, TCF7, TERF1, TERF2IP, THEMIS, TIGIT, TLE5, TMA7, TMC8, TNFSF8, TOB1, TOMM7, TRAT1, TSEN54, TSPYL2, TTC39C, TUBA4A, TXNIP, VAMP2, ZAP70, ZBTB38, ZFP36L2
Column: NIHMS1624031-supplement-1624031_Supp_Tab4.xlsx-Cluster_36-CD8_Memory_Effector_T
Caption: SCN7A and glutamate receptor GRIA1 suggest alveolar fibroblasts are excitable cells with glutamatergic input (**Supplementary Table 4**)

Genes (2206): A2M, AAGAB, AAMP, AAR2, ABCA2, ABCA5, ABCB7, ABCE1, ABCF3, ABHD13, ABHD18, ABHD3, ABI1, ABI2, ABT1, ACADM, ACAP1, ACAP3, ACAT1, ACBD6, ACD, ACLY, ACO2, ACP1, ACSL5, ACSS1, ACTR10, ACTR1A, ACTR1B, ACTR6, ACTR8, ACYP1, ADA, ADAM10, ADAR, ADAT1, ADCY7, ADD3, ADGRG5, ADH5, ADISSP, ADPRS, ADRB2, AEBP2, AFF4, AFG3L2, AGAP2, AGAP6, AGGF1, AGL, AGO2, AGO3, AGO4, AHCTF1, AHCYL1, AHNAK, AIP, AK3, AKAP11, AKIRIN1, AKR7A2, AKT1, AKT2, ALDH9A1, ALDOA, ALG2, AMD1, ANAPC1, ANAPC13, ANAPC15, ANAPC16, ANAPC4, ANK3, ANKFY1, ANKHD1, ANKLE2, ANKRA2, ANKRD10, ANKRD12, ANKRD13C, ANKRD17, ANKRD36, ANKRD36C, ANKRD39, ANKZF1, ANP32E, ANTXR2, ANXA2R, ANXA6, AP1G2, AP2B1, AP3S1, AP5M1, APBB1, APEH, APH1B, API5, APMAP, APOBEC3G, APOL3, APOL6, APPBP2, ARAP2, ARF1, ARFGAP3, ARFGEF2, ARFRP1, ARGLU1, ARHGAP15, ARHGAP25, ARHGAP35, ARHGAP45, ARHGEF1, ARHGEF3, ARID2, ARID4B, ARID5B, ARIH2, ARL1, ARL13B, ARL14EP, ARL16, ARL2BP, ARL5A, ARL6IP1, ARL6IP5, ARL6IP6, ARL8B, ARLN, ARMC10, ARMC8, ARMH3, ARRDC3, ASCC1, ASCC2, ASCC3, ASF1A, ASNSD1, ASPH, ASTE1, ASXL1, ATAD1, ATF2, ATF7IP, ATF7IP2, ATG13, ATG14, ATG5, ATP13A1, ATP2A3, ATP2B4, ATP2C1, ATP5MC1, ATP5ME, ATP5MG, ATP5MK, ATP6AP2, ATP6V1C1, ATP6V1G1, ATP6V1H, ATP8A1, ATP8B2, ATP9B, ATRX, ATXN1, ATXN10, ATXN1L, ATXN7, ATXN7L1, ATXN7L3B, AUP1, B3GAT3, B3GNT2, BABAM2, BAD, BAG4, BAP1, BBIP1, BBS2, BCAS2, BCL10, BCL11B, BCL2, BCL2L1, BCL2L13, BCL7C, BCLAF1, BECN1, BET1, BET1L, BEX4, BICRAL, BIN1, BIN2, BIN3, BLCAP, BLOC1S4, BMI1, BMS1, BNIP2, BOLA3, BRAF, BRAP, BRD1, BRD3, BRD8, BRIX1, BRWD1, BSDC1, BTN3A3, BUB3, BZW1, C11orf58, C11orf68, C12orf57, C12orf75, C15orf40, C15orf61, C17orf75, C19orf53, C1D, C1orf174, C1orf21, C22orf39, C2orf68, C2orf69, C5orf24, C5orf63, C6orf62, C8orf33, C9orf78, CAAP1, CAB39, CALCOCO1, CALHM2, CALM1, CALM2, CALR, CALU, CAMK4, CAMLG, CAMTA1, CAND1, CAP1, CAPN1, CAPN2, CAPN7, CAPZA1, CAPZA2, CARHSP1, CARNMT1, CASC3, CASK, CASP1, CASP6, CASP8AP2, CBFA2T2, CBFB, CBLB, CBLL1, CCDC107, CCDC124, CCDC167, CCDC174, CCDC18, CCDC25, CCDC28A, CCDC32, CCDC57, CCDC59, CCDC7, CCDC82, CCDC85B, CCDC88C, CCDC90B, CCDC91, CCDC93, CCDC97, CCL5, CCND2, CCNDBP1, CCNG1, CCNL2, CCSER2, CCT2, CCT3, CCT4, CCT8, CD160, CD164, CD2, CD226, CD244, CD27, CD28, CD2BP2, CD3D, CD3E, CD3G, CD46, CD48, CD5, CD52, CD6, CD69, CD84, CD8A, CD8B, CD8B2, CD96, CDC123, CDC14A, CDC23, CDC27, CDC42EP3, CDC42SE2, CDK10, CDK11B, CDK17, CDK5RAP1, CDK5RAP2, CDK9, CDKAL1, CDKN2D, CDS2, CDYL, CEBPZ, CELF1, CENPC, CENPK, CENPT, CEP120, CEP135, CEP162, CEP350, CEP44, CEP68, CEP78, CEP83, CEP85, CEP85L, CEP95, CERK, CERKL, CERS2, CERS5, CES2, CFAP298, CFAP36, CFL1, CHCHD1, CHCHD3, CHCHD5, CHCHD7, CHFR, CHMP7, CHRAC1, CHURC1, CINP, CISH, CLCN3, CLCN6, CLDND1, CLEC2B, CLEC2D, CLINT1, CLIP4, CLK1, CLNS1A, CLPP, CLPX, CMAS, CMC1, CMC2, CMPK1, CMTR1, CNBP, CNDP2, CNIH4, CNN2, CNOT10, CNOT4, CNOT6L, CNOT8, CNPPD1, CNPY4, CNTRL, COA6, COA8, COASY, COG1, COG4, COL6A2, COLQ, COMMD2, COMMD6, COMMD7, COPA, COPB1, COPE, COPG1, COPS4, COPS5, COPS7A, COPS8, COPS9, COPZ1, COQ10A, COQ10B, CORO2A, COX11, COX18, COX6C, COX7A2, COX7B, COX7C, COXFA4, CPNE2, CPSF2, CPSF3, CREBL2, CREG1, CRELD2, CRIP1, CRKL, CRLS1, CRNKL1, CRTAM, CRYBG1, CSDE1, CSE1L, CSNK1A1, CSNK2A1, CSTF1, CTBP1, CTC1, CTNNA1, CTPS1, CTSA, CUL1, CUL4A, CUL5, CUTC, CWC27, CWF19L2, CXCR3, CXCR6, CXorf38, CYB561D2, CYB5R3, CYCS, CYLD, CYP4V2, CYTH3, DAP, DARS1, DAXX, DAZAP1, DAZAP2, DCAF1, DCAF13, DCAF5, DCK, DCTD, DCTN4, DCTN5, DCUN1D1, DDA1, DDB1, DDHD2, DDX1, DDX18, DDX19A, DDX23, DDX3X, DDX46, DDX5, DDX54, DDX6, DELE1, DENND1C, DENND2D, DENND6A, DENR, DERL1, DERL2, DFFA, DGKQ, DGLUCY, DGUOK, DHX29, DHX30, DHX36, DHX38, DIMT1, DIPK1A, DIS3, DIS3L, DIS3L2, DKC1, DLD, DLGAP4, DMAC2, DMAP1, DMTF1, DNAH1, DNAJA2, DNAJB1, DNAJB11, DNAJC19, DNAJC2, DNAJC8, DNAJC9, DNASE1, DNASE2, DNM1L, DNMT3A, DNPH1, DNTTIP2, DOCK11, DPF2, DPH2, DPH3, DPH7, DPP7, DPP8, DPY30, DR1, DRAP1, DRG2, DTHD1, DUS1L, DUSP12, DUSP2, DYM, DYNC1I2, DYNLT1, DYNLT3, DZIP3, E2F4, ECHDC1, ECHDC2, EDEM1, EDEM2, EDEM3, EED, EFTUD2, EGLN1, EHD1, EID1, EIF2A, EIF2AK1, EIF2B4, EIF2B5, EIF2D, EIF2S3, EIF3B, EIF3L, EIF4A2, EIF4B, EIF4E, EIF4EBP2, EIF4G2, EIF5B, ELAC2, ELAVL1, ELF1, ELK4, ELMO2, ELOC, ELOVL5, ELP1, ELP2, ELP3, ELP6, EMB, EMC1, EMG1, EML4, EMP3, ENO2, ENOSF1, ENOX2, ENTPD4, ENY2, EOLA2, EOMES, EPB41, EPS15, EPS15L1, ERAP1, ERAP2, ERCC3, ERG28, ERGIC2, ERH, ERLEC1, ERP27, ERVK3-1, ESD, ESF1, ESYT1, ETF1, ETFDH, ETHE1, ETS1, EVI2A, EVL, EWSR1, EXOC1, EXOC2, EXOC4, EXOC7, EXOC8, EXOSC10, EXOSC8, EXOSC9, EZH1, EZR, F2R, FAAP100, FAM107B, FAM111A, FAM162A, FAM204A, FAM78A, FARS2, FARSB, FASTK, FBXL4, FBXL5, FBXO11, FBXO21, FBXO25, FBXO3, FBXO32, FBXO34, FBXO38, FBXO6, FBXW11, FCF1, FCMR, FCRL3, FCRL6, FDPS, FDX1, FEM1B, FERMT3, FEZ2, FGFR1OP2, FH, FHIP1B, FHIP2B, FIP1L1, FKBP3, FKRP, FLAD1, FLNA, FLYWCH1, FMC1, FNBP4, FNTA, FOXK2, FPGS, FRA10AC1, FSAF1, FTSJ1, FUBP1, FUCA2, FYCO1, FYN, FYRD1, FYTTD1, G3BP1, GAB3, GALM, GALNT1, GALNT11, GANAB, GART, GATA3, GATC, GBA2, GBF1, GBP1, GBP2, GBP3, GBP5, GCC2, GCLM, GCN1, GDI1, GDPD5, GEMIN7, GET4, GFM1, GHITM, GIMAP1, GIMAP2, GIMAP4, GIMAP5, GIMAP6, GIMAP7, GIT1, GK5, GLO1, GLOD4, GLRX5, GLS, GMCL1, GMPPA, GMPS, GNA13, GNAI3, GNB5, GNG2, GNL2, GNL3, GNPTG, GOLGA7, GOLGA8A, GOLGA8B, GOLGB1, GOLPH3, GOLT1B, GON4L, GORASP2, GOT2, GPAA1, GPALPP1, GPAT4, GPATCH4, GPBP1, GPHRB, GPI, GPR155, GPR171, GPR174, GPR183, GPS2, GRAMD1A, GRAP2, GRPEL1, GRSF1, GSPT1, GSS, GSTK1, GTF2A2, GTF2F1, GTF2H1, GTF2IRD2, GTF3C5, GTPBP4, GUK1, GYG1, GZMA, GZMK, H4C3, H6PD, HACD4, HACL1, HARS1, HARS2, HAT1, HAUS1, HBS1L, HCST, HDAC1, HDAC5, HDAC6, HDIP1, HEATR5B, HECA, HECTD1, HECTD4, HELLS, HEMK1, HENMT1, HERC4, HERPUD1, HERPUD2, HIGD1A, HIKESHI, HINT1, HIP1, HIVEP3, HK1, HLA-A, HMCES, HMG20A, HMG20B, HMGCR, HMGN4, HNRNPA3, HNRNPC, HNRNPDL, HNRNPF, HNRNPH2, HNRNPH3, HNRNPLL, HNRNPM, HOXB2, HP1BP3, HPS4, HSD17B11, HSP90B1, HSPA4, HSPA5, HSPA8, HSPA9, HSPBAP1, HSPH1, HTATIP2, HTATSF1, HUWE1, IARS1, ICAM2, ICAM3, ICE1, ICE2, IER3IP1, IFI16, IFITM1, IFT20, IFT25, IFT27, IFT88, IGBP1, IGFBP3, IK, IKBKB, IKBKE, IKZF3, IL10RA, IL12RB1, IL16, IL18BP, IL18R1, IL21R, IL24, IL2RB, IL2RG, IL32, IL7R, ILKAP, IMMP1L, IMMT, ING4, INPP4B, INTS11, INTS4, INTS6, INTS9, IP6K2, IRAG2, IRF2, IRF2BP2, IRF3, ISCA1, ISCU, IST1, ITCH, ITFG1, ITFG2, ITGA4, ITGA6, ITGAL, ITGB1, ITGB1BP1, ITK, ITM2A, ITPRID2, IVD, IWS1, JADE1, JAGN1, JOSD2, JTB, KANSL2, KARS1, KATNBL1, KBTBD2, KCNA3, KCNAB2, KCTD13, KDELR2, KDM1A, KDM2B, KDM3B, KDM5D, KDM6A, KEAP1, KHDC4, KIAA0586, KIAA1191, KIF20B, KIF21A, KIF22, KIF2A, KIF3A, KIFAP3, KIZ, KLF10, KLF12, KLF3, KLF9, KLHDC2, KLHDC4, KLHL24, KLHL28, KLHL6, KLHL8, KLHL9, KLRB1, KLRG1, KMT2A, KMT2E, KPNA1, KPNA5, KRAS, KRCC1, KRR1, KRT10, KTN1, KXD1, L3MBTL2, LACTB2, LAG3, LAMP2, LARS1, LAS1L, LASP1, LBH, LBR, LCK, LCLAT1, LCP1, LDB1, LDHB, LDLRAP1, LEPROT, LEPROTL1, LGALS8, LIG1, LIMD2, LIMS1, LINS1, LIX1L, LLGL2, LNPEP, LONP1, LPIN1, LPIN2, LPXN, LRIF1, LRPPRC, LRRC37A, LRRC41, LRRC58, LRRFIP2, LRSAM1, LSG1, LSM10, LSM12, LSM6, LSM7, LSM8, LSP1, LSR, LTBP3, LTBP4, LTN1, LUC7L, LY75, LY9, LYAR, LYPLA2, LYRM1, LYRM7, LYSMD2, M6PR, MACF1, MAD1L1, MAF, MAGED1, MAGED2, MAN1A2, MAN2A1, MAN2B1, MAN2C1, MANF, MAP1LC3B, MAP3K13, MAP3K7, MAP4K1, MAPK13, MAPK1IP1L, MAPKAPK5, MAPRE1, MARCHF2, MAT2A, MAT2B, MAZ, MBNL1, MBNL2, MBTPS1, MCFD2, MCM3, MCMBP, MCRS1, MCTS1, MCUB, ME2, MEAF6, MECP2, MED14, MED15, MED23, MED24, MED28, MED29, MED30, MED31, MED4, MEI1, MESD, METTL16, METTL17, METTL21A, METTL2B, METTL3, MFF, MFNG, MFSD1, MFSD11, MFSD8, MGAT4A, MIA2, MICU2, MIDEAS, MIGA1, MINDY2, MITD1, MKRN1, MLEC, MLH1, MLLT10, MLLT3, MLST8, MLX, MLXIP, MMADHC, MMS19, MMS22L, MNAT1, MOB2, MOB3C, MON2, MOV10, MPLKIP, MPPE1, MPRIP, MPZL3, MRFAP1L1, MRPL14, MRPL18, MRPL19, MRPL27, MRPL33, MRPL34, MRPL39, MRPL41, MRPL42, MRPL47, MRPL49, MRPL50, MRPL54, MRPL55, MRPL57, MRPL9, MRPS10, MRPS11, MRPS14, MRPS21, MRPS23, MRPS25, MRPS26, MRPS27, MRPS33, MRPS5, MSI2, MSL2, MSL3, MSTO1, MT-ATP8, MT-ND4L, MTA2, MTCH1, MTFMT, MTFR1L, MTLN, MTMR1, MTMR12, MTMR6, MTR, MVB12A, MYBBP1A, MYBL1, MYCBP2, MYH10, MYH9, MYL12A, MYO18A, MYO5A, MYO6, MYSM1, MZT2A, N4BP2L1, NAA16, NAA20, NAA35, NAA38, NAA50, NAA80, NABP2, NADSYN1, NAGA, NAPB, NARF, NARS1, NAT10, NBPF11, NBPF8, NBR1, NCBP1, NCBP2AS2, NCK1, NCK2, NCOA4, NCOA6, NCOA7, NCOR2, NDRG3, NDUFA10, NDUFA5, NDUFA8, NDUFAB1, NDUFAF4, NDUFAF7, NDUFB3, NDUFS2, NDUFS5, NECAP2, NEDD1, NEK1, NEK4, NEK9, NELFA, NELFB, NELFCD, NELL2, NEMF, NFAT5, NFATC2, NFATC3, NFIC, NFU1, NFYB, NFYC, NHERF1, NIT1, NIT2, NLRC3, NLRC5, NMI, NMRK1, NMT2, NNT, NOB1, NOC2L, NOL11, NOL8, NOLC1, NOP53, NOP58, NOPCHAP1, NPC1, NPRL3, NR1H2, NR2C2, NRAS, NRF1, NRIP1, NSFL1C, NSG1, NSMCE4A, NSUN2, NSUN6, NTPCR, NUAK2, NUCB2, NUCKS1, NUDCD3, NUDT16L1, NUDT21, NUDT4, NUDT5, NUP107, NUP153, NUP155, NUP188, NUP43, NUP93, NUTF2, NXPE3, OAS2, OAT, OCIAD2, ODF2, ODR4, OFD1, OGDH, OPA1, OPTN, ORC2, ORC3, ORC4, ORC5, ORMDL1, ORMDL2, OS9, OSBPL5, OSBPL9, OST4, OSTM1, OXCT1, OXLD1, P4HB, PA2G4, PABIR2, PAG1, PAIP1, PAIP2, PAN3, PAPOLA, PARP1, PARP15, PARP16, PARP8, PARP9, PATJ, PAXX, PBXIP1, PCED1B, PCID2, PCM1, PCMTD2, PCNP, PCNX2, PCSK7, PCYOX1, PDAP1, PDCD10, PDCD11, PDCD4, PDE3B, PDE6D, PDHB, PDIA3, PDIA4, PDIA6, PDXDC1, PEAK1, PEPD, PET117, PEX16, PEX19, PEX2, PFDN4, PFDN5, PFKP, PGAM5, PGS1, PHACTR2, PHAX, PHB1, PHC3, PHF10, PHF11, PHF12, PHF14, PHF21A, PHF6, PIAS3, PIBF1, PIGM, PIK3CG, PIK3IP1, PIK3R1, PIM1, PIM2, PIP4K2A, PISD, PITHD1, PITPNC1, PITRM1, PKN1, PLD3, PLEK, PLEKHA1, PLEKHA3, PLEKHF1, PLEKHJ1, PLIN2, PLOD3, PLXDC1, PMPCA, PMPCB, PMS1, PNISR, PNP, PNPLA8, PNPT1, POGZ, POLE3, POLG2, POLM, POLR1B, POLR2B, POLR2E, POLR2F, POLR2G, POLR2I, POLR2M, POLR3A, POLR3C, POM121, POMP, PON2, PPCS, PPFIA1, PPIB, PPID, PPIE, PPIG, PPIL2, PPIP5K2, PPM1M, PPOX, PPP1CA, PPP1CC, PPP2CA, PPP2R1A, PPP2R2B, PPP2R5D, PPP2R5E, PPP3CC, PPP4R1, PPP4R3A, PPP4R3B, PPP5C, PPP6R1, PPP6R3, PPTC7, PRAF2, PRCC, PRDM1, PRDM4, PRDX1, PRDX2, PRDX6, PREB, PRELID3B, PRKAB1, PRKAR1A, PRKCH, PRKCQ, PRKD3, PRKDC, PRMT3, PRMT7, PRNP, PRPF3, PRPF38A, PRPS1, PRPSAP2, PSIP1, PSMA1, PSMA3, PSMB10, PSMC2, PSMC5, PSMC6, PSMD11, PSMD12, PSMD2, PSMD5, PSME3, PSMF1, PSMG2, PSTPIP1, PTAR1, PTCD2, PTCH1, PTER, PTGDR, PTGER2, PTGER4, PTGES2, PTPN11, PTPN22, PTPN4, PTPN7, PTPN9, PTPRC, PUM3, PUS7L, PYCR2, PYGB, PYGO2, PYHIN1, PYM1, PYURF, PZP, QRICH1, R3HCC1, RAB10, RAB14, RAB18, RAB22A, RAB24, RAB2A, RAB37, RAB3GAP2, RAB4A, RAB5A, RAB6A, RAB8A, RAB9A, RABEP2, RABGAP1L, RABIF, RAD1, RAD21, RAD23A, RAD50, RAD54L2, RALGAPA1, RALGAPA2, RALGDS, RANBP3, RAP1A, RAP1B, RAP1GDS1, RAP2C, RARS2, RASA2, RASAL3, RASGRF2, RASSF1, RASSF5, RAVER1, RB1, RBBP4, RBBP5, RBBP7, RBIS, RBL2, RBM10, RBM12, RBM14, RBM17, RBM19, RBM26, RBM28, RBM3, RBM48, RBM6, RCC1L, RCHY1, RCN2, RDH11, RDX, RECQL, REEP3, REPIN1, REPS1, REST, RETREG3, REX1BD, REXO2, RFC1, RFWD3, RFX3, RFX5, RFX7, RGL4, RGS10, RHEB, RHOH, RHOQ, RHOT2, RIC3, RICTOR, RIMKLB, RIOK2, RIPK2, RLIG1, RLIM, RMC1, RMND5A, RMP64, RNASEH1, RNF10, RNF11, RNF113A, RNF114, RNF126, RNF138, RNF139, RNF166, RNF167, RNF19A, RNF2, RNF20, RNF220, RNF34, RNF4, RNF40, RNF7, RNFT1, RNPC3, RNPEPL1, RNPS1, RO60, RORA, RP9, RPA1, RPAIN, RPAP2, RPIA, RPL10A, RPL13A, RPL22L1, RPL23A, RPL24, RPL27, RPL27A, RPL30, RPL31, RPL34, RPL35, RPL35A, RPL36, RPL36AL, RPL37, RPL37A, RPL38, RPL39, RPL41, RPLP2, RPP38, RPRD2, RPS14, RPS19, RPS20, RPS21, RPS23, RPS24, RPS25, RPS26, RPS27, RPS27L, RPS28, RPS29, RPS3, RPS4Y1, RPS6, RPS6KA3, RPS6KB2, RRAGA, RRP15, RRP1B, RSL1D1, RSL24D1, RSPRY1, RSRP1, RSU1, RTCA, RTCB, RUBCN, RUFY2, RUNX1, RUVBL1, S1PR1, SACM1L, SAMD3, SAMD9, SAMD9L, SAMM50, SAMTOR, SAP130, SAR1B, SARAF, SART1, SART3, SASH3, SBNO1, SCAF8, SCFD1, SCP2, SCRN2, SDAD1, SDHA, SDHAF2, SDR39U1, SEC11C, SEC23IP, SEC24B, SEC24C, SEC31A, SEC61A1, SEC61B, SEC61G, SECISBP2, SELENOK, SELENOM, SELENOT, SELPLG, SEM1, SENP5, SENP6, SEPHS2, SEPTIN1, SEPTIN7, SERINC1, SERPINB9, SESN1, SETD2, SETD5, SETDB1, SETDB2, SF3A1, SF3A3, SF3B1, SF3B3, SF3B6, SFT2D2, SFXN1, SFXN3, SGF29, SGK3, SGPL1, SGSH, SH2B1, SH2D1A, SH2D2A, SH3BGRL, SH3KBP1, SHC1, SHFL, SHISA5, SHISAL2A, SHMT2, SHQ1, SIDT1, SIGIRR, SIK3, SIN3A, SIPA1L1, SIRAL2, SIRPG, SIRT3, SIT1, SKA2, SKAP1, SKIC3, SKP1, SLAMF1, SLAMF6, SLAMF7, SLBP, SLC10A3, SLC20A1, SLC25A12, SLC25A20, SLC25A38, SLC25A42, SLC29A2, SLC30A5, SLC30A7, SLC35A4, SLC35B1, SLC38A1, SLC38A10, SLC38A6, SLC39A3, SLC39A9, SLC3A2, SLC46A3, SLC48A1, SLC4A10, SLC71A2, SLC75A1, SLC9A9, SLF2, SLFN12L, SLFN13, SLFN5, SLIRP, SLTM, SLU7, SMAD2, SMAGP, SMAP1, SMARCA5, SMARCAD1, SMARCAL1, SMC4, SMG1, SMIM12, SMIM26, SMIM30, SMIM7, SMNDC1, SMPD4, SMS, SMU1, SMYD2, SNAP23, SNAP29, SNAPIN, SND1, SNF8, SNRK, SNRNP200, SNRNP27, SNRNP40, SNRNP70, SNRPA, SNRPA1, SNRPC, SNRPD1, SNRPD2, SNRPD3, SNRPE, SNRPF, SNTB2, SNX11, SNX14, SNX17, SNX27, SNX6, SOAT1, SORBS3, SOS1, SP140, SP2, SP4, SPAST, SPATA13, SPCS3, SPIDR, SPOCK2, SPOUT1, SPPL2A, SPTBN1, SRM, SRP19, SRP68, SRP9, SRPRA, SRPRB, SRRT, SRSF1, SRSF5, SRSF6, SRSF7, SRSF8, SS18L2, SSB, SSBP1, SSR1, STARD3, STARD7, STAT1, STAT4, STIP1, STK10, STK17A, STK24, STK25, STK26, STK39, STK4, STMN3, STMP1, STOM, STRADA, STRAP, STRIP1, STT3A, STT3B, STUB1, STX18, SUB1, SUCLA2, SUCLG2, SUGP1, SUMF2, SUMO1, SUPT20H, SUPT3H, SVIP, SYNE1, SYNE2, SYNJ2BP, SYTL1, SYTL2, TAF1B, TAF2, TAF7, TAGAP, TAMM41, TANGO2, TARS1, TARS3, TASOR, TATDN1, TAX1BP1, TBC1D10C, TBC1D2B, TBCA, TBK1, TBL1XR1, TBX21, TC2N, TCEA1, TCEAL3, TCEAL8, TCF12, TCF7, TCOF1, TCP1, TDG, TDP2, TENM1, TENT2, TERF2, TERF2IP, TEX264, TFDP1, TFDP2, TFG, TGDS, TGFBR3, TGFBRAP1, TGIF1, THADA, THAP1, THAP11, THAP12, THAP4, THAP7, THEM4, THEMIS, THOC2, THOC7, THRA, THUMPD3, THYN1, TIA1, TIFA, TIGIT, TIMCC, TIMM10, TIMM17A, TIMM23, TIMM23B, TIPARP, TIPRL, TLE5, TM2D1, TM7SF3, TM9SF3, TMA7, TMBIM4, TMBIM6, TMC6, TMCO1, TMCO6, TMED2, TMED4, TMEM106B, TMEM109, TMEM123, TMEM128, TMEM14B, TMEM165, TMEM168, TMEM170A, TMEM175, TMEM179B, TMEM183A, TMEM192, TMEM204, TMEM205, TMEM209, TMEM222, TMEM230, TMEM242, TMEM243, TMEM245, TMEM248, TMEM263, TMEM41B, TMEM43, TMEM63A, TMEM87A, TMEM9B, TMF1, TMOD2, TMOD3, TMPO, TMX1, TMX3, TMX4, TNFSF14, TNFSF8, TNKS2, TNPO3, TNRC6A, TNRC6C, TOLLIP, TOM1L2, TOMM40, TOMM7, TOR1AIP1, TOR3A, TOX, TP53BP2, TPM3, TPM4, TPP1, TPP2, TPR, TPRG1, TPST2, TRABD, TRADD, TRAF1, TRAF3, TRAF3IP3, TRAFD1, TRAM1, TRAPPC1, TRAPPC10, TRAPPC2, TRAPPC9, TRAT1, TRERF1, TRIM21, TRIM22, TRIM24, TRIM35, TRIM4, TRIM5, TRIM59, TRIP11, TRMT1, TRMT10B, TRMT11, TRMT2A, TRMT6, TRMT61B, TRPM7, TRRAP, TRUB2, TSC22D1, TSEN15, TSEN54, TSLIG1, TSLIG3B, TSN, TSNAX, TSPAN5, TSPYL4, TSTD1, TTC13, TTC17, TTC31, TTC39B, TTC39C, TTC7A, TTF1, TUBA1C, TUBA4A, TUBD1, TUBGCP2, TUBGCP6, TUFM, TVP23B, TXLNA, TXNDC11, TXNDC12, TXNDC9, TXNIP, TXNRD1, U2AF2, UBA3, UBA7, UBAC2, UBAP1, UBAP2L, UBASH3A, UBB, UBC, UBE2A, UBE2D3, UBE2K, UBE2L3, UBE2L6, UBE2N, UBE2Q1, UBE2Q2, UBE2V2, UBE3B, UBL3, UBLCP1, UBN2, UBQLN2, UBR1, UBTF, UBXN2A, UBXN4, UCHL5, UCKL1, UFC1, UFM1, UGP2, UHRF2, ULK3, UNC50, UPF1, UQCC3, UQCC5, UQCR10, UQCRB, UQCRH, URI1, USB1, USE1, USO1, USP11, USP14, USP19, USP24, USP25, USP28, USP33, USP34, USP36, USP39, USP45, USP47, USP9Y, UTP11, UTP18, UTY, UXS1, UXT, VAV3, VCP, VCPIP1, VHL, VMA12, VMA22, VPS13A, VPS13B, VPS26A, VPS26B, VPS26C, VPS36, VPS41, VPS45, VPS4A, VPS50, VPS51, VTA1, WASHC2A, WASHC5, WBP11, WDFY1, WDR1, WDR20, WDR36, WDR43, WDR45B, WDR48, WDR55, WDR74, WDR75, WDR77, WIPI2, WRNIP1, WWOX, WWP1, WWP2, XAB2, XAF1, XPA, XPC, XPO1, XPO4, XPR1, XRCC1, XRCC5, XRCC6, XRN1, XRN2, YARS1, YBX3, YEATS2, YIPF5, YJU2B, YTHDC2, YTHDF1, YTHDF2, YWHAQ, YWHAZ, YY1AP1, ZAP70, ZBED11, ZBTB2, ZBTB20, ZBTB25, ZBTB35, ZBTB38, ZBTB43, ZBTB44, ZC3H14, ZC3H8, ZCCHC8, ZCRB1, ZDHHC2, ZDHHC20, ZDHHC24, ZDHHC4, ZDHHC6, ZDHHC7, ZFAND1, ZFAND2A, ZFAND3, ZFP90, ZFP91, ZFR, ZHX2, ZKSCAN8, ZMAT3, ZMAT5, ZMYM2, ZMYM4, ZMYND11, ZMYND8, ZNF101, ZNF107, ZNF146, ZNF148, ZNF211, ZNF217, ZNF22, ZNF254, ZNF26, ZNF274, ZNF292, ZNF302, ZNF317, ZNF333, ZNF37A, ZNF394, ZNF430, ZNF44, ZNF480, ZNF506, ZNF511, ZNF512, ZNF548, ZNF562, ZNF600, ZNF638, ZNF644, ZNF652, ZNF672, ZNF688, ZNF706, ZNF708, ZNF721, ZNF75A, ZNF76, ZNF766, ZNF83, ZNF831, ZNF91, ZNRD2, ZRANB2, ZYX
Column: NIHMS1624031-supplement-1624031_Supp_Tab4.xlsx-Cluster_36_SS2-CD8_Memory_Effector_T
Caption: SCN7A and glutamate receptor GRIA1 suggest alveolar fibroblasts are excitable cells with glutamatergic input (**Supplementary Table 4**)

Paper: PMC7704697 (part 18 of 30)
